Gene lists read by software from the paper's tables and supplementary files (Rummagene). Names were converted to human gene symbols, whatever the organism studied; row order is not kept.

Genes (270): RPL15, GANAB, RPS12, CCT3, CCT6A, CLIC1, RPS14, HSPE1, LDHA, PXN, CSTB, P4HB, ACTN4, MTHFS, FLNA, RPS16, AKR1C1, RTN4, PGAM1, KIF5B, KPNB1, RAB7A, IGF2BP1, MTHFD1, CD99, HSPD1, FASN, MDH2, HSPB1, DBI, FLNB, AIMP1, MYH9, RPS3, PGK1, TXN, EEF2, APEX1, COPS8, LDHB, PTMA, DPYSL2, GPI, CAVIN1, SLC3A2, TCEA1, TPI1, ALDH1A1, AHNAK2, SND1, HSPA1B, RAN, EIF3B, EIF5A2, ITGB1, H4C1, HSP90B1, MAP1B, RPLP0, PAICS, AKR1C3, GDI1, MAPRE1, NUCKS1, DDX6, VCP, PARK7, PDLIM1, CALR, ANXA2, EZR, YBX1, MYOF, LTA4H, ADRM1, HSP90AA1, STMN1, TXNRD1, FSCN1, G6PD, RPL4, CCT7, KRT18, RPS8, MIF, SLC7A5, IMPDH2, TALDO1, UBA2, RAB11A, CCT2, GAPDH, GLUD1, AHCY, DYNC1H1, ACLY, H2BC12, TKT, PFN1, PDIA6, RPSA, STRAP, RPS10, HSPA9, CFL1, RANBP1, RPL17, RAB1A, RPL14, TAGLN2, RPL10A, ETFB, RPS26, CCT5, BASP1, TUBB6, CCT4, PCNP, CBR1, ST13, LASP1, AHNAK, VCL, KRT81, CBX3, PLIN3, NUP214, KYNU, UBA1, RPL13, PKM, CS, EIF4B, ACTB, ZNF787, NUCLEOLIN, RPS3A, HNRNPH1, RTN3, SLC16A1, MAP4, TUBB4B, ABCE1, RPL8, GART, RPS18, JPT1, HSPA5, PRDX1, RBBP7, PFKP, TUBB, UCHL1, S100A4, KRT8, AKR1B10, HSPA4, PA2G4, NME1, YWHAG, RPL18A, APEH, PSMB4, SFN, RPL11, UGDH, XRCC6, PPA1, PTGR1, ATIC, NAP1L1, NQO1, GCLC, PDCD5, TNPO1, SQSTM1, PDIA3, RPS13, RPL7A, ENO1, RPL13A, RPS2, EPRS1, ARHGDIA, FKBP4, HNRNPA2B1, RPL18, RPL35, HSP90AB1, RPL6, ANXA1, REXO2, DLST, RPL12, EEF1A1, CHORDC1, RPS11, RPS9, ERP29, GSTP1, RPS25, HMGB3, ACAT1, ANXA5, RPS24, VIM, PSME3IP1, TUBA1A, SPTBN1, ALDOA, VAT1, PSMA1, H2AX, MAT2A, RPL7, PPIA, RPL24, ITGA3, ALDH3A1, TCP1, PLS3, ALDOC, TRIM28, CAD, AKR1B1, C19orf33, IPO5, DNAJA1, PDIA4, PCNA, YWHAQ, RPS27A, PGD, YWHAZ, XRCC5, RPL10, HMGB1, NAMPT, RPS19, CAND1, NPEPPS, CCT8, RPL34, PPIB, RPL3, EIF4A1, RPL28, EIF2S1, CLTC, HNRNPK, JPT2, PSMB6, BLVRB, NACA, CACYBP, TUFM, PAK4, GLS, METAP2, IGBP1, AARS1, TUBB3, TPM4, DHX15, STAU1, CAST, HSPA8, SSB, PAFAH1B3, EEF1G
Column: 41467_2026_78671_MOESM5_ESM.xlsx-GSK591_TMT_Proteome_-_Cytoplasm-name

Genes (217): FLNA, HSD17B4, RPL8, EEF1D, TUBB, PCBP1, RPL27, HSPA5, PABPC1, RPS20, AHNAK2, HSPB1, PRKDC, ATP5F1A, RPL7, PDIA3, RPL28, SEPTIN2, LRPPRC, CSRP1, MKI67, RPL12, TMX2, TOP2A, FARSB, ZNF207, HNRNPA2B1, PLEC, COX5B, DDX17, PPIB, RPL32, RBBP7, SLC3A2, BASP1, PPIA, RPL22, PFN1, RRBP1, IGF2BP1, CAVIN1, H1-2, G6PD, RPL10A, EEF1G, NPM1, MGST1, RPS8, SNRPF, RPL13A, TUBA1A, RAB1A, RPS13, NUCLEOLIN, SLC25A6, TIMM9, HSPE1, RPS11, RPS17, PGK1, MYL6, SAFB, H1-5, KRT8, RPS28, NOP2, TRIM28, SERBP1, ZNF787, RPS3, RPS27A, H2AX, XRCC5, MRPL12, RPS2, MAP1B, RPL9, EEF2, HSPA8, SEPTIN9, HNRNPK, EIF4B, MYO1C, KHSRP, TCOF1, RPL26, DYNC1H1, ALDH1A1, HSPA1B, DECR1, RPL23, EEF1B2, PRPF19, PRP4K, CAST, TP53BP1, TKT, RAN, SF3A1, HNRNPA3, RPL3, SLC16A1, RPL18A, RPL18, HNRNPR, HNRNPAB, SF3B1, RPS9, HSP90AA1, RPS3A, PHB2, RPL24, YBX1, HMGN2, LDHB, ACTN4, ACTB, PA2G4, FLNB, HMGA1, RPL7A, TOP1, PKM, HNRNPU, RPS10, RPL11, RPL10, RPS25, HTATSF1, ANXA2, RPL30, RPS18, ACIN1, RPL4, SNRNP40, H2BC12, KRT18, ABCF2, TOR1AIP1, SRRM2, BTF3, RPS19, UQCRC1, RPS6, HMGB3, RPL6, ATP5F1B, NDUFB6, SLC25A3, G3BP1, RPL29, RPL23A, RPSA, SPTBN1, PYM1, DDX21, HSP90AB1, SRP14, DDX3X, ENO1, PSMA1, MATR3, H1-3, AHNAK, CLTA, ANXA1, RPS16, IK, POLDIP3, ATP2A2, DDX24, RPL17, PARP1, DHX9, TPX2, S100A4, RPL34, ASPH, DLST, RPS14, HNRNPM, SQSTM1, HNRNPL, HSP90B1, LMNA, XRCC6, NONO, VASP, RPN1, GAPDH, NUMA1, CLTC, FUBP1, KRT19, ZYX, RPS4X, RPS24, CORO1C, EZR, SARNP, EIF4A1, NOLC1, H1-4, RPL13, NQO1, MAPRE1, EIF4G1, ALYREF, PGD, EIF3A, PHB1, H4C1, PAK4, DDX5, EEF1A1, HSPD1, PRDX1
Column: 41467_2026_78671_MOESM5_ESM.xlsx-GSK591_TMT_Proteome_Nucleoplasm-name

Genes (206): H2AX, CHCHD3, H2AC18, GNL3, MATR3, AHNAK, WDR46, DNTTIP2, ACIN1, AHCY, ARHGDIA, MACROH2A1, RSL1D1, PUM3, H2AZ2, NIFK, CDC5L, EEF1A1, RBM14, DHX9, RAC1, SF3A2, UQCRC1, LMNB2, PCBP1, NUMA1, HSPA9, ACTN4, ATP5F1B, MYO1B, TUBA4A, RPL17, SLC3A2, FLNA, DDX10, AKR1C1, H1-5, MISP, HNRNPM, DDX27, SAFB2, RPS3A, RPSA, CNTN1, RPL12, SRSF10, H1-4, STOM, G6PD, STOML2, PGK1, LMNA, GPI, RALY, ACTB, NDUFA9, CBX3, HNRNPH1, PKM, RPS20, H1-3, HNRNPC, RPL23, HNRNPA3, IMMT, RPS13, HSPD1, DDX18, H2BC21, RPS8, MT-CO2, NUCLEOLIN, DDX5, BASP1, RPS16, TMX2, KRT7, CHTOP, RRP1, AKR1C3, PGD, HNRNPA2B1, KRT8, DNAJA1, SSBP1, VCP, ALDH1A1, H3C1, C19orf33, SF3A1, GAPDH, PRDX1, ZNF326, HNRNPL, COX5B, SAFB, DDX39B, EBNA1BP2, PLEC, AKR1B10, H2BC12, SLC25A6, ENO1, RPL10A, H4C1, EIF4B, CCDC86, RBMX, PFN1, RPS10, RPS19, SF3B1, HNRNPR, GNB2, NOP2, HNRNPU, MFAP1, RPS27A, GNG12, PHB1, EEF1G, TRA2B, TKT, SF3B3, KRT18, HSPE1, RPL18, MYO1C, SMARCA5, NOP16, RPL28, HNRNPDL, HSPB1, HSP90AA1, H1-10, RBM39, NDUFA7, RPL7A, RPL6, RPS11, BOP1, SARNP, VIM, RPS23, DDX17, ALDH3A1, PES1, RPL24, RPS9, HNRNPA0, UTP18, NOLC1, HNRNPAB, HNRNPUL2, UQCRC2, RPS14, RPL13, NUP35, NOP58, FBL, RPL10, TJP1, PCNA, HNRNPH3, ANXA2, VDAC2, ALDOA, RPL4, YBX1, NOC3L, IGF2BP1, VDAC1, RPL7, TUBA1A, TOMM20, SF3B2, ANXA1, RPS4X, RPS2, TUBB, HSP90AB1, BYSL, TPI1, SLTM, MDH2, DDX21, KRT19, RRP9, SQSTM1, NQO1, YWHAZ, TUBB4B, HSPA5, H1-2, SNW1, HNRNPK, RPL8, TOMM40, FLNB, PNN, EEF2, HSPA8, HNRNPA1, SNRNP40, BRIX1, RPL7L1
Column: 41467_2026_78671_MOESM5_ESM.xlsx-GSK591_TMT_Proteome_-_Chromatin-name

Paper: PMC13782545
